Paper: PMC10915397
Gene lists read by software from the paper's tables and supplementary files (Rummagene). Names were converted to human gene symbols, whatever the organism studied; row order is not kept.

Column: mmc3.xlsx-Table_S2_Gene_Sets-Table_S2_External_Gene_Sets
Genes (88): LPAR6, ELF1, NMI, ISG20, IFIT3, PARP12, IL7, CD47, IRF9, IL15, LAP3, OASL, PSME2, NCOA7, PSMB9, GMPR, TRIM25, CD74, SAMD9, SP110, IFI44, MX1, USP18, TRIM5, OAS1, TDRD7, CASP8, RNF31, RIPK2, EIF2AK2, BATF2, WARS1, TRAFD1, NUB1, ADAR, SAMD9L, STAT2, CNP, PSMA3, TRIM14, CXCL11, CMTR1, IFIT2, CMPK2, UBA7, TENT5A, IFIH1, TXNIP, RSAD2, BST2, CSF1, PSMB8, CXCL10, PARP14, LGALS3BP, IFI44L, DHX58, TRIM21, PNPT1, SLC25A28, HELZ2, CCRL2, IFI27, IRF7, PSME1, PROCR, B2M, IRF2, TMEM140, MVB12A, PARP9, C1S, PLSCR2, IL4R, UBE2L6, MOV10, OGFR, LAMP3, HERC6, ISG15, IFI30, IRF1, EPSTI1, DDX60, IFI35, RTP4, SELL, TRIM26

Column: mmc3.xlsx-Table_S2_Gene_Sets-Unnamed_1
Genes (29): RETN, CD63, CSNK1A1, PTEN, SLC25A37, NCF1, TM9SF2, DPYSL2, ALOX5AP, YWHAE, SLC38A2, THBS1, TLN1, TXN, CD164, SEC61G, CSF2RB, DYNC1I2, IL1R2, ADAM10, TRABD, FES, SOD2, LILRA5, FOS, PTPRE, PRKAR1A, MT1X, A1BG

Column: mmc3.xlsx-Table_S2_Gene_Sets-Unnamed_3
Genes (81): NKG7, CD4, GATA3, CD52, CD3E, IFNG, TXK, IKZF1, KLRK1, UNC93B1, GZMA, MS4A1, RHOH, THEMIS, ATP8B2, GIMAP6, LPXN, IL2RG, CD7, SIT1, CXCR3, KLF12, ITK, CCR5, IL7R, PTPN22, TAPBPL, TCF7, SLA2, PRKACB, CRTAM, BIN2, CD28, SLAMF1, ZAP70, PRKCH, SLAMF7, SELL, STAT4, ETS1, RORA, PTPN6, LCK, LAG3, EOMES, PTPN7, CD96, IL12RB1, IL18R1, IL21R, CD2, BCL11B, CD247, CCL5, PRKAR1B, CD8B, ZMYND11, NELL2, CD3D, TIGIT, LEF1, CD8A, GFI1, DPP4, GPR171, TRAF3IP3, NLRC3, RASGRP1, CORO1A, ITPR3, ICOS, TRAT1, SP140, PTPRCAP, SPI1, CD3G, PTPRC, CCR7, CD5, PRKCQ, CAMK4

Column: mmc6.xlsx-Table_S7__Signatures-Table_S7_Gene_signatures_from_Figure_3
Genes (842): GNG8, CASP12, PAQR8, PAN2, SDCBP, TSPAN14, PABPC4, IRF2BPL, CNR2, VSIG4, PTPN4, PRDM4, ELF4, TTC27, GNA15, ADAM10, RYBP, DCP2, FCER1A, SLC35F6, CDK9, CIITA, CFAP91, RBM33, FAM111A, PCTP, IP6K2, WDHD1, IL17RC, FPR3, IFT122, SLC15A2, LLGL2, NSA2, RNASE10, DIS3L2, RPL4, LGMN, HSP90AA1, FAM76B, GRB10, WARS1, ZNF283, PIK3AP1, ARMCX1, TGFBR1, ITGA2B, EPRS1, ZNF622, ARL6IP4, ATF6, MBNL3, ACADM, COMP, ST3GAL4, TSPYL2, SERPINE2, BARD1, KCNQ1, DDX60, SEPHS2, AGAP2, TNFAIP6, KCTD14, SPATC1, NCOA7, CLIP4, SAMHD1, ADAMTSL4, POLD3, TLK2, TNFAIP2, SLIT1, EXT1, UTP11, EDDM3A, MXD4, LY6E, TRIM22, GUCY1B1, NUCB1, LAP3, PFDN5, GNRH1, LIG1, RBM38, AKR1C1, TRIM21, IFI35, PARP9, ZNF256, GFPT2, RPL17, C2, ISG20, C1QC, RIGI, XKRX, VWF, IRF5, MTMR1, STX11, ZCCHC2, ADAP2, DRAP1, RNF14, UTP20, DYSF, EPHA2, AGTRAP, ELL2, DDIT3, MBTD1, CPD, ZBTB43, LMNB1, ATOSB, STK3, STXBP6, PI4K2B, STING1, PARP11, RPL13A, PLXNB2, ABCC5, HSD3B7, PIAS2, CBX7, SLC35E1, OGFR, EGR1, P2RY6, PATL1, ZWINT, CPT2, ZBTB5, IL1RAP, RPS23, FCMR, LAPTM4B, ALDH3B1, ADAM23, PML, ANKFY1, ECHDC1, HBG2, CTSC, RAB8A, PTPN2, KLHDC2, SH2B2, HERC1, RBCK1, EEF1A1, EMC9, RAB8B, HYOU1, PHF10, TAP1, ATRX, CXCR3, USP18, TTC7B, RRP12, MYO7B, TIPIN, ECT2, ZNF605, ADCY4, BAHCC1, CHIT1, CASP8, ZNF512, LAMP1, STAT1, LSM2, TOR1A, NGFR, RPS3A, SAMD9L, FAR2, NAIP, CMTR1, OASL, TBC1D13, SDC3, SFRP2, GPR171, SAMD3, HLA-DRB5, FRRS1, SLC3A2, GCH1, CISH, ATP13A1, TBC1D25, TCF7L1, DNPEP, TIMM23, EPAS1, CSF1R, PSMD7, CRYBG1, DOP1A, SECTM1, NEGR1, JUP, AIM2, CD63, MAFB, NARS2, TREML2, HERC5, NBEAL1, HOMEZ, LGALS3BP, UBQLN3, ZNFX1, MRFAP1, PRKCE, USP28, CD274, SHPRH, DDX21, DDX46, ELOC, CHSY1, ZNF267, LFNG, APOBEC3B, GPR174, TARBP1, RPS15A, S100A12, MS4A6A, BATF2, IFIT2, RBL2, COQ2, TRAM2, TRIM14, TBC1D24, AKAP17A, DTX3L, NFATC3, DTL, SLC24A1, GCA, LPCAT3, ARHGEF1, PDE4D, TLR3, NAPA, LILRA2, ARG2, SNCA, HYAL2, EPX, SPIN3, ATP6AP1, SMCHD1, TK1, CORO2A, THBD, ATP6V1B2, RBFOX2, HMOX1, GLRX, SRC, ANXA3, RPSA, MICALL2, SEPTIN3, RAP1B, TDRD7, ACVRL1, ATP2B1, CCRL2, BPI, PSMA4, HOPX, SENP5, ATP6V1A, XRCC5, PDCD1LG2, ADAR, APBB1, ALPK1, GOLM2, CYP2J2, PTPN1, ARMC2, TNFRSF8, TRAFD1, DCAF8, PNPLA7, IFITM3, SCLT1, INO80, CD79A, SERPING1, TREM2, KIF2C, RPL7, GFM2, IFI6, SIPA1L2, CTH, SPDEF, TAF1, GIMAP4, PCMTD2, MOCOS, JMY, TNK2, NPEPL1, DEK, ADGRF5, RPL6, CMPK2, AMFR, PAPOLA, TRIM72, MAPKAPK3, OAS2, RUFY2, CGGBP1, PARP12, IFIH1, IL15, ZNF154, MLLT1, TLR7, HIP1R, FOXP1, ADA2, MRPL33, ARHGAP24, CHMP1B, APOL6, ITK, DPH5, CCR2, BST2, CEP43, JOSD1, IFIT5, LRRC8C, CD84, BMP2K, COL9A2, CR2, TBC1D2, ZNF613, SEC24D, FLT3, TIFA, TYMS, UQCRH, SREBF1, CSRNP1, DNASE1L3, UIMC1, DES, CMKLR1, INPP5D, ADM, MAPKAP1, EEF2, PODXL, SIRPB2, CUEDC1, WRAP73, DYNC1I2, RSAD2, CABP5, CLEC9A, FBXO6, HNRNPDL, HMGB1, KLHDC7B, RASA3, ZNF329, PLCB2, EMP3, MALT1, WDR48, AKT3, TRIM26, PLSCR1, FCHSD2, TM9SF1, RALGAPA1, VCPIP1, CD300C, MED25, MFHAS1, NIBAN2, REV1, SUMO1, TRIM38, EMILIN2, CHMP5, RPL3, APOBEC3A, TRANK1, PLD1, GRK5, ARHGAP18, TPM3, HDHD3, TSPAN5, HARS1, INTS14, LTBR, SBNO1, GRN, ETV7, RPL22, MVP, FLVCR2, DIS3L, ZNF827, SENP2, APOBEC3G, MAG, SYNGR1, MX2, ZNF684, ECM1, H2AZ2, IFIT1, NOD2, NR2C1, TRIM55, LMTK1, EEF1G, C5AR2, RPP40, IDO1, SLCO4C1, TFEC, KDELR3, SETD7, ZNF638, DPEP2, RPS29, EHD3, CLEC17A, ZNF551, TMEM255A, UNC93B1, EPC1, SUPT4H1, ATP6V1D, RSBN1, FAIM, H2BC14, XYLT1, MBD4, CDK6, LRRC25, ATOX1, ISG15, XRN1, KARS1, SNX10, RGL1, ACP2, SCN1B, COTL1, GAS6, RSL24D1, PLAU, CEBPB, DGLUCY, IL1RN, RENBP, ALAS2, UHRF1, ELF1, STX4, IFI27, RELB, ZBTB20, RTP4, PHF21A, RPL21, KAT6A, KLF4, MTHFR, RNF175, PCDH20, TNFSF10, SLC39A9, RAD21, RELA, NEDD4L, SAMD4A, PPM1M, DMXL1, CHODL, CCL3, AP1B1, MX1, ABHD6, NSD1, NMI, CUL1, JAK2, GFOD1, CD1C, MED10, GEM, ERN1, PDE9A, NOTCH1, PRELID1, UBE2D2, NCDN, EPSTI1, LRRC42, BUD31, HK1, COX4I1, QARS1, CD177, CNIH4, CD74, TIMP1, GEMIN2, MOB3A, CD19, GPC1, MR1, PADI2, MICB, BTG2, BIN1, TMEM140, CHD1L, SCYL2, TREX1, SLC2A5, ZFC3H1, FNDC4, FAM111B, ARHGEF12, CD44, SCIN, CTSD, ABHD12, CLU, RNASEL, FRYL, PARM1, SAMD9, E2F8, CD5, SLC11A2, RIPK2, BAG3, RPL10A, AZI2, PILRB, AGPAT3, SERPINB1, RBL1, TAF4, SLAMF6, RPL23A, TYMP, CTSA, AP3D1, PRP4K, ICA1, TMEM67, SULF2, DOCK10, KLHL15, FBXO39, MARCKS, MTSS2, MDN1, INHBA, ADAMDEC1, GPRC5D, APOBEC3C, GIMAP2, PBXIP1, WDR70, HEATR5B, EXOSC3, RBM39, MOB3C, H3C13, UCHL1, TFPI2, SLC29A1, BAZ1A, MKNK1, TRPS1, FAM50B, LYSMD2, PSME2, TMEM60, DDX60L, KDM4B, IL15RA, NAP1L4, RTCB, SNAI3, DLGAP4, ATP2C1, WNT6, PPIF, OAS3, PON2, GPR141, RPL10L, PSTPIP2, NFX1, GBP2, EIF2AK2, TENT4A, BAK1, CCND2, HLA-DMA, GBP1, SNRK, CXCL10, DRD4, YY1, C21orf91, REL, TRIM5, HERC6, RIPK3, RILPL2, TXNDC9, OS9, MT2A, LGALS8, NUP155, NINJ1, MS4A1, CYFIP2, DRG1, PIR, AZU1, SKI, HES4, ABCB11, IRF9, SEC22A, IL7R, UBE2L6, XAF1, KCNH3, SLC43A3, MOV10, MT1X, PDE6H, MYOF, GAPVD1, JUNB, TM2D2, UGP2, CD164, TNFSF13B, ABHD15, MED8, SLC9A1, ACP3, PALLD, IFIT3, CSF1, VEGFB, TTC13, CREM, PTPN22, ERAP2, KMT2D, PREX1, CDKN1A, TLE5, SLC4A7, ZNF26, PLOD1, HECA, EPDR1, IFI44, TENT5A, NID1, SHFL, ZNF831, PLEKHG1, TRAPPC5, ZBP1, RABGAP1L, PTPN18, IL18RAP, ETS1, PRPF3, DGKG, PPP2CB, DHRS9, PTGIR, VAMP5, SOCS1, ISY1, ADPGK, EHBP1L1, FCRLA, CTSK, FUBP3, CYTH4, TOM1, CYFIP1, MBTPS1, GLG1, FOXO1, PHLPP1, SNX18, BCL2L14, IFI44L, ASH1L, LTB4R, ARHGEF11, STK38, CDON, RAB11B, SEC24A, MPDU1, C1QA, N4BP2, SERPINE1, RPS14, TNFRSF1B, PARP14, NUPR1, MPO, F11R, SPATS2L, ARHGAP23, RRAS, CLN5, MMP10, CWC25, SRPK2, S100P, PXDC1, CLEC7A, RPL15, S100A2, SLC46A1, PHOSPHO1, SNX5, APOBEC3H, OAS1, SACS, BLK, PDE7A, SORL1, STAT2, RHBDF2, GSK3B, AQR, MCEMP1, VMP1, TMSB10, CCL20, ARRDC3, DHX58, PLAC8, EIF3E, ZNF460, HFE, KIRREL3, HACE1, EID1, GFI1B, TLR5, FBL, RPS5, RLIG1, SIGLEC1, CDK13, PLA2G4C, PLXDC1, ANK1, MCM9, ANKRD44, TNFRSF10A, PLEC, NEU1, CIMAP1B, SLC12A7, RPL38, MACF1, CYP51A1, HELB, B3GNT8, CNP, NPTX1, SLC8A1, CORO1B, POR, SNX20, TP53I13, SIGLEC9, IER2, FOXK1, TOR1B, SUMO2, NDUFV2, CCL11, RAB44, EHD4, SRR, SYVN1, GHITM, RPL34, TRIL, RPL5, RALGDS, PSAP, RPS26, PFKP, ROCK2, RPL27, AKAP9, IRF7, RIN2, ANKHD1-EIF4EBP3, FIS1, RRBP1, TRIM35, RPS21, IL18R1, CCDC70, CTSL

Column: mmc9.xlsx-Table_S10__scRNA-seq_DEGs-Table_S9_DEGs_from_scRNA-seq_analysis_in_humans
Genes (451): HMGB2, PPM1G, PTTG1, CDC25B, DRAP1, PTPRC, GADD45B, PPDPF, IFITM1, MT-ND4L, PCBP1, RPL34, KLRD1, LAIR2, ATP5ME, NDUFV2, ISG20, HLA-DPA1, UQCRQ, NCOR2, IDH2, REEP5, KLRB1, LTB, HSP90B1, VIM, CST7, TMA7, RPL36A, COX5B, MCM5, TPM4, MT1E, SNRPE, TPT1, PPP4C, JUN, GIMAP7, PLSCR1, ELOB, RSRP1, UCP2, RPS27A, MT-ND3, JUND, RPL35A, MT-ND2, PTMA, KLF2, RPL6, CLIC1, ZFP36, COX5A, RPS24, TPI1, PNRC1, DUT, ITGB7, WDR1, NDUFA3, CCDC85B, S100A4, ACTR3, HMGA1, SLC38A2, MT-CO2, BTG1, JPT1, SON, COX7B, SEC61G, RPL37A, FOS, LRRFIP1, RPS4X, PSMB9, RPL37, MT1X, CLIC3, PIM1, JCHAIN, COX4I1, LEPROTL1, TMEM258, CFL1, COX7C, EIF2AK2, NKG7, CCL5, ISG15, DDX5, AREG, APMAP, VDAC1, GSTP1, RPS25, RPL32, NR4A2, RPS16, CALR, STMN1, IFRD1, CSRNP1, RPS15, PSMB10, RPL3, PSMA7, H2AZ1, GBP1, CD53, TMBIM6, DHFR, WDR74, EEF1D, RHOC, CISH, RPL21, SRGN, RPA3, NOP10, LCP1, ZBTB1, HLA-DPB1, ZEB2, RPS19, SARAF, RPL26, TYROBP, TMSB10, HNRNPA3, NXT1, RPL18, ACTG1, UQCRB, LAG3, XAF1, SH2D2A, NUDT1, OST4, LDHB, UQCR11, PSMA4, RPL9, COX6C, MKI67, B2M, TENT5C, HMGB1, RPS26, SUB1, POLR2L, DUSP2, PCNA, RPS14, EIF5A, RPL41, MGAT4A, CHCHD2, PSMB1, P4HB, SEM1, MYH9, LGALS1, FTL, CD3E, FOSB, MT-CYB, EEF1B2, UTRN, LY6E, POMP, MT-CO1, MYL6, NDUFB9, SNRPB, RPL18A, ANP32B, ITGA4, ARPC2, BTG2, DDIT4, H3-3B, RPL12, AOAH, H1-4, KLRC3, TUBA1B, SIT1, CD99, LDHA, UBE2L6, HNRNPA2B1, DEK, PDIA3, IFITM3, GZMB, MYOM2, RPL28, HNRNPAB, CD74, RPS6, ARL4C, STAT1, PTPN6, RNF213, APOBEC3G, COX6B1, YWHAB, RPLP1, IFI16, MX1, RPL35, NHERF1, HLA-C, PSMB3, CCND3, CRIP1, CD8A, CD52, EWSR1, CX3CR1, RAN, MSN, GIMAP4, PSMB2, S100A6, PSMA5, RPS13, PSME2, GAPDH, MT-ND5, MT-ND1, CNN2, HLA-DRB1, C12orf57, GNLY, CAP1, ARHGDIA, SERTAD1, TXN, BIRC5, COMMD6, RPL10, ANXA1, PDIA6, TSC22D3, RBM39, RPL22, CXCR4, H1-3, EPSTI1, NDUFB3, H1-5, PRF1, CALM1, RPL30, RPS28, TXNDC17, PGAM1, RPN1, ANXA6, RGCC, GNB2, HNRNPF, NACA, RPS7, CAPN2, PSMD8, TXNIP, PPP1CA, IFITM2, KLRG1, DDX17, TMSB4X, RPL27A, RPS11, RPL17, FGFBP2, RPL5, HMGN2, SP100, ENO1, COX8A, DSTN, SH3BGRL3, RPL8, PPIB, S100A11, KLF6, RPS8, SERBP1, SMCHD1, SERF2, ALOX5AP, CCL4, ATP5MK, TPM3, RPL14, PPP1R15A, PLAAT4, TOMM7, PYCARD, ATP5MG, SEC61B, GBP5, EIF1, EEF1A1, TUBB, RPL38, SERPINB1, FTH1, RPS5, BHLHE40, H2AZ2, SUMO2, NFKBIA, ZNF683, CDK2AP2, PPP1R18, CTSC, MYC, GNG5, PLEK, CCR7, UBE2L3, KRAS, SDF2L1, MAP3K8, RPS23, TNFAIP3, IFI6, FCGR3A, RRM2, H4C3, MCM7, SYNE2, ROMO1, S100A10, CORO1A, RPS15A, TAP1, RPL29, PKM, EIF2S2, RPL36, CIRBP, SLC25A3, COX6A1, SRSF5, SELL, ETS1, P2RY8, RPL19, ATP5MF, HLA-A, MT-ATP6, CD3D, YBX1, OASL, IER2, CD2, PSMB8, TYMS, SERTAD3, LITAF, RPS10, GZMK, PRR13, RPL13, HNRNPU, PTPRCAP, MZB1, CYBA, SNRPG, RPL11, FAU, CD3G, ERH, MT-ATP8, ITGB1, RPS21, RPS12, YWHAE, RPL31, PFDN5, CD69, BST2, RPS29, UBL5, HCST, SMC4, NDUFA1, TRAPPC1, COTL1, HLA-B, RPS18, ANXA2, CLTA, NUCKS1, ZFP36L2, FABP5, UBA52, RPS27, IFI44L, MT2A, IFI27, RPL39, CALM3, PFN1, IL7R, RPL27, RPL23A, ANP32E, GZMH, PIK3R1, RPS4Y1, RPL10A, DUSP1, MYL12B, JAK1, ANXA5, RPL23, ITGB2, CBX3, RPS9, IRF7, RPS3, GZMA, MT-ND4, EMP3, JUNB, PET100, IL32, LGALS3, AHNAK, RBX1, ATP5F1E, FLNA, RPL13A, ACTB, DNAJB1, RPS3A, MT-CO3, MYL12A, PSME1, XRCC5, RPL24, DBI, RPL7A, HSP90AA1, RPLP2

Column: mmc9.xlsx-Table_S10__scRNA-seq_DEGs-Unnamed_13
Genes (73): LY6E, ACTG1, MYL6, COX8A, JPT1, CD3G, CST7, IER2, JUN, GZMH, DDIT4, TYMS, IFITM1, EIF1, FLNA, NFKBIA, FOS, S100A11, GAPDH, KLRB1, FABP5, TMSB10, HLA-DRB1, PFN1, S100A6, CCL5, ANXA1, FGFBP2, DUSP2, TXN, COTL1, HMGN2, MT2A, HLA-C, HMGB2, IFITM3, TUBB, H4C3, CD3E, PSMB9, CD8A, STMN1, TUBA1B, H2AZ1, EEF1B2, PSME2, TMA7, NKG7, GZMA, CLIC1, IFI27, JCHAIN, BTG2, MT1E, LGALS1, PRF1, ATP5F1E, CORO1A, NR4A2, VIM, JUNB, ZFP36, HLA-DPA1, ACTB, HMGB1, HLA-B, S100A4, GNLY, EEF1A1, ENO1, IL32, GZMB, LAG3
